Source: Rummagene, which extracts columns of genes from supplementary tables. Genes are given as human symbols even where the study used another organism, and not in the table's order.

Genes (388): CCL23, LAMB1, CXCL13, TNFRSF21, BCL2L1, CCL8, SHC1, IL6, CD40LG, NRN1, CCL1, CD80, MERTK, KDM5B, ITGB7, GRN, SERPINE1, TNFRSF8, IL5RA, HLA-B, CXCL2, THBS2, MMP9, UBE2L6, IL11, NOS2, CCND3, CCL3, TNFRSF6B, MET, AMPD2, PPIH, DECR1, CCL17, PCNA, G6PD, PTGES, AGER, IER3, VEGFC, CCL11, IFNG, MIF, INS, IFNB1, THAP12, TK1, KRT17, TNFRSF9, ENC1, NCAPH, TMPO, APP, TNFRSF25, DDB2, IL10RB, CBS, CCL15, BDKRB1, GTF2H1, CCR7, THBS3, TAP2, SPP1, IL15, MAD2L1, NCF2, C4B, GDF15, ZNF148, CSF2RB, TNC, CSF3R, TP53, TGM2, CEL, KRT5, CCL16, PNN, TNFAIP3, HAS2, TRIP13, SFPQ, XIAP, APOBEC3A, GAD1, MTX1, LTA, PTRH2, KRT19, MDC1, IL13, SFRP1, TYMS, ACTA2, IL37, UPP1, FOXM1, IL17A, XCL1, TYRO3, IL22RA1, NAMPT, CCL5, CKS1B, FLT3, IRF2, IFNGR2, CSF1R, RAB13, TNF, IL36A, IL1R2, IGFBP3, H2AC18, LAMB2, CCRL2, CENPA, RRM2, IL2RG, ADORA1, APOC2, IL11RA, PTGS2, LAMP2, TAP1, CCL13, HMGB1, AIMP1, HMOX1, BMP4, SMYD5, HMGN1, TCERG1, OLR1, DLG4, ITCH, IL1R1, PF4V1, HRAS, AURKA, IGFBP2, SFRP2, ICAM1, IFNAR1, SOD3, LTB, PAX8, IL3, NDRG1, TNFSF10, FOXG1, GAS1, IL2, IRF1, F13B, RGS2, IFNGR1, TNFRSF11A, RRM1, TNFRSF10B, WT1, CXCR2, MMP2, LIG1, C4A, TNFSF15, IL4, FAS, EDA, SPOCK1, CXCL10, IFNAR2, THBS1, TNFSF11, FANCG, IL10RA, ICAM3, C3, IL12RB1, COL2A1, PLAT, CCL7, POLA1, MVP, CCL28, TNFSF12, CCL14, TMEM97, RELA, SELE, LBP, EPOR, MTHFD2, CCN2, GSTP1, CCL25, HMGN2, SLC37A4, CD27, RPS6KA1, CSF1, FASLG, LTBR, KIT, TNFRSF13B, PTAFR, IL7R, OPTN, CNTF, ANKRD1, IL18R1, CCL21, LIFR, USP8, CXCL5, F8, SELP, CCL3L1, CHAF1B, BTG2, CDC45, ARTN, LGALS3, TNFSF9, ORC1, ORM2, PLK1, HNRNPD, PSAP, CXCL1, IGF1R, IL6R, IL13RA2, CCL22, ID2, CD74, OSM, KITLG, HMMR, SLC16A2, B2M, ALOX5, ABCB1, CSF2RA, ATRX, VIM, TNFSF8, CDK2, FN1, CIT, VCAM1, RFC4, IL5, TXNIP, CXCR5, NQO1, IL10, KIFC1, CFB, H2BC21, PDGFC, TOM1L2, CXCL16, PPBP, IL1RAP, MST1R, CCL2, IL3RA, SOAT1, FLT3LG, XDH, RGL1, F13A1, ITGA4, CD69, IL4R, DLK1, IL12RB2, NSD2, ACTA1, IGF1, TNFSF13, AXL, SMO, IGFBP5, PRC1, TNFRSF11B, IL22, CXCL6, PODXL, IL32, APAF1, GAS2, THBS4, EPHA2, AGT, TNFRSF14, PDGFRB, CCNB2, CTSB, CCR6, TNFSF14, ALOX12, CCL27, TNFRSF1B, TNFRSF17, NFE2L1, IL13RA1, UCP2, MMP1, NGFR, EXO1, TNFRSF19, MST1, ICAM2, TNFRSF1A, IGF2, PDGFB, ORM1, SOD2, PAEP, TSPAN1, CXCR4, S100A1, ANXA13, CCL26, DSC2, SPARC, HAS1, CCL19, GAS6, MYBL2, EPO, IL17RB, LBR, TPP1, IL1RN, SLC3A2, DDR1, PMAIP1, ARL2, HLA-A, PDGFRA, TGFA, IL9R, CEBPA, FCER2, PRL, KIF2C, C1orf21, HMGB2, TNFRSF10C, CXCL8, TNFSF4, OSMR, IL19, SERPINA1, HAS3, FTH1, TNFSF13B, EDAR, IL7, TROAP, CCL18, CCL4, KCNMA1, NPY1R, PDGFA, CXCL11, IL9, RAD21, MDM2, GNL1, IL18BP, P2RX6, CD40, KRT3, CCL24, CSF3, PENK, MCM7, NRG1, HGF, CX3CL1, PTGS1, IL36R, DDX11
Column: 1471-2172-8-1-S1.xls-All_genes_Pos_of_site-Unnamed_3
Caption: genes with either predicted or known NF-κB binding sites in their upstream sequences [See **Additional file 1**]  Additional File 1Genes used for microarray analysis. Genes with either predicted or known NF-κB binding sites in their upstream sequences were used for the microarray in this study. File contains gene names, accession numbers, location of putative κB and IRF sites and Pubmed links to reports describing regulation by NF-κB (where available)  Click here for file

Genes (109): CD80, XDH, CCL3, HGF, KRT17, NPY1R, CD69, LGALS3, TNFRSF9, HAS1, TGM2, NQO1, FAS, IER3, CD40, FCER2, CCL11, LTBR, TNF, TNFSF10, CCL5, CXCL5, PTAFR, EPO, IL6, GSTP1, IFNG, ICAM1, IGFBP2, CSF3, KRT5, IFNB1, CD74, SERPINE1, C4A, LTA, PENK, LTB, TNFSF15, C3, BCL2L1, HLA-A, SELE, IL11, PLAT, MMP1, APP, FASLG, KITLG, CXCL10, IL2, CXCR5, CXCR4, CCL15, ADORA1, B2M, CXCL8, CCL2, IRF1, BDKRB1, BTG2, IRF2, CTSB, CFB, TNFAIP3, VEGFC, HLA-B, UPP1, G6PD, NOS2, TNFRSF1B, CCL13, VIM, ABCB1, SOD2, TNFSF4, IL1RN, PDGFB, MMP9, SERPINA1, LIFR, HMOX1, CXCL11, WT1, CEBPA, AGER, TAP1, TP53, IL9, IL15, TNFSF13B, CD40LG, VCAM1, AGT, CCL22, OLR1, CCL4, THBS2, TNFRSF10B, CCL17, SELP, CXCL1, ALOX12, KCNMA1, FN1, CSF1, GDF15, PTGS2, CXCL2
Column: 1471-2172-8-1-S1.xls-Pubmed_links_to_evi_HS-Unnamed_1

Genes (20): CCND3, OLR1, ALOX5, C4B, GAD1, FASLG, FTH1, NPY1R, TNC, CXCL10, TGM2, CD74, B2M, PAX8, HMGN1, MMP1, KRT3, LAMB2, ABCB1, TNF
Column: 1471-2172-8-1-S1.xls-Pubmed_link_evi_other_species-GENE_SYMBOL

Genes (17): THBS1, KIT, PMAIP1, PLK1, CCL24, HMMR, PF4V1, KDM5B, CCL8, CCL3L1, CCR7, IL6R, HMGB1, SMYD5, ITCH, PPIH, CCL18
Column: 1471-2172-8-1.nxml--Symbol
Caption: regions, as determined by transcription factor prediction analysis (Table 1, 47 out of the 7**2**)  Genes responsive to LPS that do not contain putative κB in their upstream sequencesCCL3L1CCL18CCL8CCL24CCR7PF4V1THBS1HMMRIL18 RAPIL6RAIP4PMAIP1PDC4PBPBUB1βH2FAZHMGB1JARID1BPPIHPLK1TOP2aKITHLADRαSMYD5

Genes (384): MST1R, HMGN2, ALOX12, RRM1, B2M, CCL3, FCER2, ACTA1, TPP1, PLK1, TNFSF14, F13B, KITLG, PDGFA, AXL, IL1RAP, IL36R, PDGFC, RFC4, CCL3L1, IGFBP3, XDH, HMMR, F13A1, THBS2, FOXG1, CCN2, HLA-B, GDF15, THAP12, RALGDS, IFNGR1, IFNGR2, IL13, DLG4, ZNF148, IGF1R, PSAP, CDK2, KIFC1, IL17A, IL1R2, TMEM97, NRG1, CCL19, CD27, CCL16, SERPINE1, OLR1, CXCL2, INS, MAD2L1, APOBEC3A, G6PD, DSC2, ENC1, IL6, TROAP, HLA-A, EDAR, LAMB1, TNF, LAMP2, IL2RG, ORM1, THBS3, IRF2, PTGES, TNFRSF8, TSPAN1, VCAM1, IL4R, IL22RA1, HAS3, CSF3, BDKRB1, CXCL5, CCL11, SOD2, IL10RB, FTH1, C4A, TRIP13, TNFRSF10C, C1orf21, CHAF1B, RRM2, EDA, ICAM3, PTGS1, FN1, IL18BP, TNFSF13, UCP2, CCL24, IFNG, CCL26, AIMP1, MTHFD2, TNFRSF25, ALOX5, TNFSF9, ICAM2, TNFRSF14, TNFRSF11A, CCL25, NGFR, SPOCK1, TYRO3, CD80, LGALS3, LBP, TNFSF4, CEL, MDM2, BMP4, TNC, TNFRSF1A, CNTF, LTBR, NPY1R, AGT, CX3CL1, IL18R1, COL2A1, IL13RA2, IFNB1, PENK, HRAS, ID2, IL36A, IFNAR2, ANXA13, TNFRSF21, IL4, CTSB, CXCL6, PNN, KDM5B, CDC45, MMP1, TAP2, SFPQ, DLK1, CCL2, TNFSF11, APOC2, APAF1, FANCG, IL32, ITGB7, ACTA2, CXCL10, GAS6, CXCR4, ARL2, ATRX, PTGS2, CXCR2, MTX1, CCL13, IL11, PPBP, NRN1, IL5, CCL15, SOAT1, SLC3A2, XIAP, IGFBP5, GNL1, CCL14, SFRP2, CCR6, ITCH, USP8, IL37, PLAT, CCL27, PTRH2, NQO1, HMGB1, TNFRSF19, VEGFC, MMP9, LBR, TCERG1, PF4V1, FLT3, KRT5, CCRL2, IL13RA1, CSF2RB, IL17RB, PTAFR, RAD21, TGFA, POLA1, CIT, TP53, APP, CCL17, VIM, TNFRSF11B, CCL18, TNFSF12, MYBL2, ADORA1, TNFAIP3, LIG1, CEBPA, CXCL1, TXNIP, THBS1, SPP1, IL1RN, ITGA4, IGF2, AMPD2, KRT17, TOM1L2, SHC1, MST1, GRN, SELP, RAB13, HMGN1, IL15, TNFSF10, SELE, XCL1, HAS1, CENPA, LTB, CKS1B, IL1R1, SMYD5, HAS2, KRT19, TNFSF15, P2RX6, IL3RA, CSF3R, CSF1R, PRC1, DDR1, IRF1, EPHA2, CFB, NCF2, TNFRSF9, IL9R, CCL1, PAX8, MMP2, DDB2, CXCL8, KIT, CCNB2, MVP, SERPINA1, BTG2, IL5RA, RPS6KA1, GAS2, LIFR, TNFRSF17, NSD2, WT1, IL11RA, IL6R, ARTN, KCNMA1, ICAM1, NAMPT, FASLG, TNFRSF6B, SLC37A4, TAP1, CCL5, MCM7, SFRP1, UPP1, IL22, ABCB1, TK1, IL10RA, CXCL11, PDGFRA, PODXL, PDGFRB, BCL2L1, MERTK, CCR7, CCL28, PCNA, CCL23, IL2, TMPO, NOS2, CD69, SOD3, HNRNPD, IL3, H2AC18, S100A1, RGS2, GAS1, UBE2L6, OSMR, MET, PAEP, ANKRD1, TYMS, EPO, CBS, CXCR5, IL12RB1, LTA, NCAPH, TNFRSF13B, IL9, HMOX1, EXO1, IL10, DDX11, HGF, OPTN, CSF2RA, SMO, RELA, CXCL13, LAMB2, C4B, CCL4, IGF1, EPOR, NFE2L1, PMAIP1, PPIH, IFNAR1, GTF2H1, AGER, TNFRSF1B, IL19, PRL, ORC1, IL7, TNFSF8, SPARC, CSF1, GSTP1, THBS4, AURKA, KIF2C, NDRG1, CCL21, DECR1, TNFRSF10B, IGFBP2, MDC1, ORM2, CCL22, IER3, TNFSF13B, CCL7, SLC16A2, H2BC21, FAS, CD40, CXCL16, TGM2, IL7R, FOXM1, KRT3, CCND3, CCL8, MIF, C3, F8, CD74, HMGB2, GAD1, FLT3LG
Column: 1471-2172-8-1-S2.xls-Sheet1-Indicates_did_not_pass_SNR_3_in_all_experiments
Caption: than -1, were considered as more than two fold up or down-regulated respectively [see **Additional file 2**]  Additional File 2Microarray data. The hybridization (expression) data for each gene included on the microarray  Click here for file

Genes (384): DSC2, CCL15, CCL1, CCR7, EPO, NGFR, EXO1, SLC16A2, IL22RA1, PMAIP1, TNFRSF21, KRT19, SLC3A2, CTSB, C1orf21, OPTN, LGALS3, CD74, GDF15, TNF, MMP2, F8, HAS2, PLAT, KIFC1, IL36R, NRG1, IL13, CCL14, PDGFRA, IL1R1, LIG1, CD27, IL11RA, LBP, RRM1, TXNIP, CCL16, USP8, MVP, SPARC, CCL8, HGF, MCM7, CXCL5, IER3, GNL1, PNN, ALOX5, CCL2, SMO, CXCL16, PTAFR, PRC1, TYMS, TNFRSF19, TNFRSF11A, FAS, IL19, CHAF1B, TNFSF10, IGF2, NAMPT, CD40LG, TNFSF12, AURKA, APP, PSAP, SERPINE1, HMMR, CD69, CSF2RA, UBE2L6, LIFR, S100A1, DLG4, TK1, CSF3, ARL2, SELP, SFRP1, TP53, F13A1, AXL, CCND3, THBS2, PCNA, IL18R1, TNFRSF17, CD80, THBS1, CXCR2, NSD2, CXCR5, SERPINA1, TNFSF4, TNFRSF9, IL32, FANCG, TPP1, IFNGR2, CNTF, SPOCK1, TNFRSF6B, IL12RB2, CSF3R, LBR, CD40, CCL27, CCN2, TNC, DDR1, PDGFC, IL6, TMEM97, PDGFRB, TGFA, BCL2L1, IL37, VCAM1, GAS2, IGFBP2, AMPD2, TNFRSF10B, IL18BP, HAS3, SPP1, EPOR, IRF1, PF4V1, GAS1, ZNF148, MDM2, TNFRSF25, EDAR, GSTP1, CENPA, CCL11, TYRO3, IFNAR1, MST1, ID2, IL4, DECR1, ATRX, TNFSF9, OSM, P2RX6, IL17A, IL5RA, RRM2, ANXA13, KRT5, ITGB7, COL2A1, IL12RB1, ADORA1, HAS1, MIF, CCL18, RFC4, ORC1, TROAP, C4A, APOC2, HLA-A, CCL17, IL17RB, HMOX1, B2M, RAD21, ACTA2, ORM2, IL10RB, VIM, TNFSF13B, CDK2, BTG2, SMYD5, NRN1, IL7R, ANKRD1, IL22, IL7, APAF1, KDM5B, TGM2, IL11, ALOX12, TSPAN1, POLA1, IL1RN, HLA-B, SFPQ, SFRP2, TAP2, CX3CL1, MERTK, RAB13, TRIP13, TMPO, IL2RG, TNFSF15, H2AC18, IL13RA1, ICAM3, TNFSF13, THBS4, IGFBP3, THAP12, MST1R, TNFRSF8, KCNMA1, XIAP, CCL13, GAD1, CXCL10, NCF2, TNFRSF1B, CCL28, CCR6, NOS2, CCL19, HMGB1, ITCH, SELE, ORM1, CCL25, AIMP1, NCAPH, IGF1, ARTN, CXCL13, LAMB2, CCL23, MYBL2, AGT, IGFBP5, TNFRSF10C, SLC37A4, PRL, CCL26, TOM1L2, IL36A, CCL5, IL13RA2, RGL1, CCL22, IGF1R, TNFSF14, HMGN1, KIT, CBS, G6PD, LTB, NDRG1, LTBR, MMP1, UCP2, C4B, VEGFC, FTH1, CCL3, PAEP, PTGES, MTX1, SOD3, KRT3, MET, PENK, ICAM2, CXCR4, IFNAR2, IL3, CFB, H2BC21, PODXL, TNFRSF14, FCER2, FOXG1, LAMP2, CSF1R, BDKRB1, IFNB1, CCL3L1, CCL21, ENC1, EPHA2, RGS2, SOD2, TNFSF8, CXCL2, UPP1, INS, IL1RAP, PLK1, F13B, ACTA1, CXCL1, CXCL11, GRN, PPBP, C3, IL3RA, IFNG, NPY1R, AGER, CDC45, CCNB2, IL6R, WT1, PDGFA, KIF2C, ABCB1, FLT3LG, XDH, CCRL2, DDX11, IL9, IFNGR1, PTGS1, APOBEC3A, EDA, IL10, PAX8, MTHFD2, XCL1, TNFRSF13B, TNFSF11, MDC1, MMP9, CCL7, IL10RA, TAP1, HNRNPD, FN1, CKS1B, GTF2H1, HMGN2, CCL4, GAS6, LTA, CEBPA, CXCL6, NQO1, IL2, FOXM1, FASLG, CCL24, OLR1, PDGFB, IL1R2, CIT, FLT3, TNFRSF11B, HMGB2, DLK1, THBS3, IL4R, CSF2RB, TNFAIP3, IL9R, TNFRSF1A, RPS6KA1, PTGS2, PPIH, IL15, HRAS, RELA, ICAM1, OSMR, IL5, MAD2L1, LAMB1, BMP4, CSF1, KITLG, NFE2L1, KRT17, IRF2, PTRH2, CEL, SHC1, TCERG1
Column: 1471-2172-8-1-S2.xls-Sheet2-GENE_SYMBOL

Paper: PMC1781469
